Paper: PMC8006465 (part 2 of 2)
Source: Rummagene, which extracts columns of genes from supplementary tables. Genes are given as human symbols even where the study used another organism, and not in the table's order.

Column: Table_1.XLSX-Temporal_Sex_sign-UCSC_REFGENE_NAME
Genes (533): AACS ABLIM3 ACTC1 ACTL9 ACTN2 ADAMTS10 ADARB2 ADCK2 ADGRG7 ADRA2B AHDC1 AKAP12 ALG14 ALK ALKBH3 AMN ANGPT4 ANGPTL6 ANK1 ANKRD11 ANO1 ARF5 ARHGAP22 ARHGAP24 ARHGEF17 ARL4C ARMH1 ARPP19 ASCL2 ATG5 ATP1B2 ATP8B3 B3GNT6 BAHCC1 BARX1 BATF3 BCL9L BFSP2 BICDL2 BMP7 BNC1 BOK BOLA1 BRCA2 C10orf90 C2CD2L C3 C5orf52 CABP7 CALHM3 CALY CARMIL2 CAVIN1 CCDC14 CCK CCNP CCR10 CD302 CDH20 CDH3 CDH8 CDYL CELSR3 CENPV CERS4 CFAP410 CFAP65 CFAP73 CFD CGAS CH25H CHMP6 CILP2 CLEC16A CLK2 CLYBL CNTN4 COL14A1 COL7A1 COMMD3 COX16 CPLANE1 CPLX1 CPXM1 CRACR2B CRAMP1 CRYL1 CST6 CTNND2 CTSZ CTTNBP2NL CUX2 CXADR CYP1A1 CYP1B1 DDAH2 DDB2 DDX41 DDX43 DDX55 DEAF1 DEXI DIO3 DIP2C DLGAP2 DLK1 DLX3 DNAAF3 DNAH14 DNAJC10 DNAL1 DPPA5 DPYS DQX1 DRC1 DTX3 DUSP29 DVL3 DZIP1L EBF4 EFNB3 EGFL8 EGR4 EHD2 EIF4EBP1 ELANE ELL ELOVL1 ENTPD3 EP400 EPAS1 EPHA10 ERICH1 ESYT3 ETV6 EXOC3L2 F10 FABP5 FAM131A FAM13A FAM162B FAM168A FAM228A FANK1 FBRSL1 FBXO17 FBXO47 FKBP9 FLOT1 FLT3 FOXK1 FRMD4A FRMD8 G0S2 GAL GAL3ST1 GALNT9 GALR3 GBE1 GBX2 GHR GIPC2 GJA3 GJB2 GLB1L GLI4 GNA11 GNG7 GOLGA5 GPR4 GPR62 GPR88 GPX6 GREB1L GRIK3 GRIN2C GSTO2 GTF3A GTF3C3 GUCY2D H1-0 H2BC12 H3C10 HAPLN4 HAUS5 HELZ HES5 HHEX HLA-DQB2 HLA-G HLCS HOXA2 HOXA6 HOXA7 HOXB7 HOXC11 HSPA1L HSPA2 HSPB1 HTR1B HTR5A IGF1R IKZF1 IL12B INPPL1 INTU IQSEC1 IRS1 JAK3 JMJD1C KANK3 KATNBL1 KCNN3 KCNS3 KDM4B KHDRBS3 KIF19 KIF26B KIF5B KLF13 KLHDC10 KLHL14 KLHL25 KLHL35 KLHL8 KRABD3 LDAH LDLRAD3 LDLRAP1 LEMD2 LEP LHFPL2 LHX2 LHX5 LHX8 LHX9 LIX1L LMNTD2 LMX1B LOC728743 LOX LRAT LRRC71 LRRK2 LSP1 LTN1 MACROD1 MAGOH MAL2 MAN2B1 MARS2 MB MCOLN3 MDC1 MESP2 METRN MFAP1 MGARP MGMT MIER2 MIS18BP1 MLNR MMP9 MOGAT3 MRM3 MRPL23 MRTFB MSC MSH4 MTCL3 MTLN MX2 MYF5 MYF6 MYL6B MYT1L N4BP1 NAT16 NDUFAF1 NEFL NEK5 NEK9 NETO1 NEURL1 NEXN NGB NHSL1 NHSL3 NKAPL NLRP14 NLRP2 NLRP6 NOTCH1 NOTO NOX4 NPDC1 NPHP4 NPHS2 NPPB NRN1 NRXN3 NSD2 NUAK1 NWD2 NXN NXPH1 NXPH2 OPCML OR51M1 OR52N1 OR52N2 OTP OVOL2 OXCT1 OXT PANK4 PAX5 PAX9 PCBD1 PCSK2 PDE7A PDZD8 PER3 PGM5 PHACTR1 PHLDA2 PHLDB3 PHLPP1 PIEZO2 PKD2L2 PLCD3 PLEKHF2 PLEKHM3 PLXND1 PNPLA2 POLR1E POM121L2 PPDPF PPP1R16A PPP1R9B PRDM11 PRDM8 PRDM9 PRKAA2 PRKAB2 PRKCG PRR18 PRR23A PRR23B PRRC2C PRRG4 PRRT4 PRSS16 PRSS22 PRXL2A PTCHD3 PTGDR PTGER1 PTGR3 PTPN14 PXDN PXDNL PYCR2 QNG1 RAB11FIP3 RAB12 RAB33B RAB37 RAB40C RAB5B RAET1L RAI1 RALGAPA2 RANBP1 RANBP2 RASA3 RASD1 RASGEF1A RASGEF1C RBM20 RBM46 RBPJL RBX1 RCOR1 REC114 REEP4 REM1 RESP18 RNASEH2C RNF207 RP1 RPH3AL RPL10A RPL29 RPP21 RPS3A RPS5 RPS6KA2 RSPO3 RTN4RL2 RWDD2B RXFP3 SACK1H SAMD11 SAMTOR SCHIP1 SCN8A SDHA SDHAF1 SERINC2 SETD1B SFRP2 SH3RF2 SHANK1 SHISA3 SHISA7 SHROOM1 SKAP2 SLC10A4 SLC17A7 SLC25A18 SLC35D3 SLC5A2 SLC60A1 SLC6A18 SLC6A4 SLC6A5 SLC9A2 SLFN13 SLIT1 SMIM24 SMIM3 SMPD3 SNN SNRPD1 SOBP SOCS1 SOCS6 SOD3 SOSTDC1 SP6 SPMAP1 SPR SRCIN1 SRP68 SRSF6 STAT5A STK11 STK33 STX11 SUMO3 SYCP1 SYT10 TBC1D16 TBPL2 TBX4 TCF21 TCHH TDRD12 TDRD5 TEKTL1 TENM4 TEX2 TFAP2A TGOLN2 TLX2 TM4SF5 TMCO5A TMEM128 TMEM151A TMEM154 TMEM170B TMEM181 TMEM243 TMEM263 TMTC2 TNFSF9 TNNI3 TOLLIP TOM1L1 TOP1 TOX TRIM15 TRIM58 TRIM59 TRIOBP TSPAN2 TSPAN31 TTBK1 TTC39A TTYH3 TUBGCP6 TXNDC11 UBALD1 UBAP2 UBE2N UBQLNL UGDH UNC45A UQCRFS1 USP29 UTF1 UVSSA VAX2 VIPR2 VPREB1 VPS18 VPS37B VSIG2 VSTM2B VWCE WDR48 WNK4 WNT1 XKR6 YARS2 YBX2 YOD1 ZACN ZC3H3 ZDBF2 ZFPM2 ZFTRAF1 ZNF264 ZNF28 ZNF285 ZNF300 ZNF396 ZNF518B ZNF541 ZNF580 ZNF69 ZNRF3

Column: Table_1.XLSX-Cerebellum_Sex_sign-UCSC_REFGENE_NAME
Genes (628): AASDHPPT ABCA7 ABCC8 ABRAXAS1 ACR ACSBG2 ACTL9 ACTN4 ACY1 ADA ADAM11 ADAMTS10 ADAMTS2 ADAP1 ADCK2 ADCY8 ADCYAP1R1 ADGRA2 ADGRG7 ADRA1D ADSS2 AGRN AHRR AIP ALKBH3 AMDHD1 ANGEL1 ANKRD11 ANP32D ANPEP APOA1 ARF5 ARHGEF12 ARL5C ARMC2 ARMH1 ASXL2 ATG14 ATG5 ATP6V0D1 ATP8B3 ATR B3GALT4 BAHCC1 BCL2L10 BCL3 BEAN1 BEST2 BFSP2 BMI1 BOLA1 BRAP BRCA2 BRSK2 BTNL9 C10orf88 C14orf132 C1QTNF4 C1orf159 C1orf216 C2orf81 C3 C6orf89 CA13 CALHM3 CARMIL2 CARS2 CAVIN1 CBY3 CC2D1B CCDC102A CCDC14 CCK CCND2 CCNP CD160 CD22 CD7 CDH3 CDH8 CDO1 CELF5 CEP112 CERS4 CFAP46 CFD CGAS CIMIP1 CLPTM1L COBL COL14A1 COL7A1 COL9A3 COPZ2 COX16 COX19 COXFA4L2 CPLX1 CPNE8 CRYL1 CSRNP3 CXADR CYP1A1 CYP4F22 CYTL1 DACT3 DAND5 DDAH2 DDX18 DDX43 DDX55 DEFB123 DEFB126 DEFB127 DEFB128 DEFB132 DIO3 DIP2B DIP2C DLEU7 DLG5 DLGAP2 DLK1 DNAAF3 DNAH10 DNAJC12 DOK1 DPPA5 DPYSL2 DQX1 DTWD2 DVL3 DZIP1L EBF3 EBF4 EHD2 EHF EIF4EBP2 EIF4G3 ELANE ELFN2 ELOF1 EMILIN2 EML6 EMP2 EN2 ENO1 EPB41L5 EPHA10 EPHA7 EPHX4 ERICH1 ESYT3 EVL EXD3 EXOC3L2 EXOC4 EXOSC2 F3 FAAP20 FAM149A FAM167A FAM168A FAM241A FAM43B FBXL16 FBXO2 FBXO31 FBXO47 FEM1A FGF19 FHIP2B FIGNL2 FNBP4 FOXA2 FOXI2 FOXN4 FOXP1 FRMD8 FRMPD1 FZD2 G0S2 GAL GALNT9 GBE1 GBGT1 GIMAP1 GIPC2 GJA3 GJB2 GLB1L GLB1L3 GLDN GLI3 GLI4 GLIPR1L2 GLMN GLYAT GMDS GNA11 GOLGA5 GPR132 GPR19 GPR37 GPR39 GPR4 GPR78 GPRC5B GPRIN1 GPT GRAMD1B GREB1L GRHL2 GRHL3 GRID2 GRID2IP GRM4 GSAP GTF3A GTF3C3 GUCY2D H3C6 HAPLN4 HAUS5 HBA2 HECTD4 HHEX HHIPL1 HIBADH HLA-DMB HLA-DOA HLA-DQB2 HLA-G HNRNPA0 HNRNPUL2 HOMEZ HOXA5 HOXA6 HOXA7 HOXA9 HOXB13 HOXC11 HOXD3 HRC HS3ST4 HSBP1L1 HSD11B2 HSPB7 HTRA3 ICAM5 ICE1 IFT38 IGDCC4 IKZF1 IRAK2 JAK3 KCNA4 KCNE3 KCNJ9 KCNQ1 KCTD12 KEL KIAA0930 KIF21B KIF26B KLHDC8B KLHL3 KLHL35 KLHL42 KY L3MBTL4 LAG3 LALBA LCE1B LCE1F LGR4 LHX1 LHX5 LHX8 LMF1 LOXL3 LPAR2 LPAR3 LPCAT1 LPIN1 LRAT LRATD2 LRRC47 LRRK1 LSM4 LTBR LTN1 LY6G5C LYRM9 MAGOH MAMDC4 MAN2B1 MARS2 MB MBD3 MBTPS1 ME1 MECOM MEF2C MEFV MEIG1 MESP2 MGARP MIER2 MIS18BP1 MKRN2 MLNR MMEL1 MMRN2 MNS1 MNT MOGAT3 MRM3 MRPS15 MSH4 MSTN MT1X MTARC1 MTCH2 MTCL3 MTHFD1L MTLN MTMR12 MTNR1B MTSS1 MYF5 MYH10 MYH13 MYH9 MYL6B MYLK4 NAT16 NAV2 NBEA NCAN NDUFAF1 NDUFB8 NEIL1 NEK7 NES NEU1 NEURL1 NEURL3 NEUROD6 NHLRC1 NKAPL NKX3-1 NLRP14 NOX4 NPDC1 NPR1 NRL NSG2 NSMCE1 NSUN2 NT5C NTSR1 NUDCD3 NUDT15 NXN OPTC OR1N1 OR52B6 OR52E8 OR52L1 OR52N1 OR56A5 OR6K3 OTOF OTP OTUD7A OTULIN OXSR1 P3H3 P3H4 PABPC4L PACSIN1 PARP14 PCDHB11 PCDHB2 PCDHB6 PCDHB7 PCP2 PCSK2 PDPR PDZD8 PENK PER3 PGLYRP2 PGLYRP4 PHETA2 PHF19 PHLDA2 PIANP PIEZO1 PIEZO2 PIGZ PIP4K2A PIWIL1 PLEKHA2 PLEKHF2 PLEKHM2 PLXNB2 PNMA8B POLR3GL POM121L2 PPARGC1B PPIF PPP1R1C PPP1R3B PRDM8 PRDM9 PRKAA2 PRKCE PROK1 PRPF38B PRR18 PRR23A PRR23B PRRC2A PRRT4 PRSS16 PRSS22 PSMB2 PTPRE PXDNL QNG1 R3HCC1 RAB11FIP3 RAB20 RAB5B RAET1L RALA RANBP1 RASGRF2 RASIP1 RASSF4 RBM20 RBM46 RBP3 RELB REM1 RFTN1 RFX4 RFXAP RHOD RIPPLY3 RNASEK RNF150 RNF2 RP1 RP1L1 RPP21 RPS15 RPS23 RPS5 RPS6KA2 RPS6KL1 RPS7 RRP36 RTKN2 RUNX3 RWDD2B S100A5 SACK1H SAMD11 SAMM50 SDHAF1 SDK1 SELENOM SEMA4F SEPHS1 SERGEF SERPINB6 SFRP2 SGPL1 SH2B3 SH3PXD2A SHANK3 SHB SHISA3 SHISA7 SIM1 SLC10A4 SLC10A6 SLC16A12 SLC17A7 SLC1A6 SLC27A1 SLC29A2 SLC40A1 SLC5A2 SLC60A1 SLC6A18 SLC6A2 SLC6A4 SLC6A7 SLC8A1 SLC9A2 SMIM24 SMYD5 SOCS2 SOD3 SOFU1 SORL1 SOX8 SP6 SPICE1 SPMAP1 SRGAP1 SRP68 SRRM3 SRRM4 ST8SIA2 STAC3 STK10 STPG1 STX11 SYCP1 SYNPR SYT10 SYT5 TACSTD2 TAFA1 TARM1 TARS3 TBC1D1 TBC1D16 TBPL1 TDRD12 TEKTL1 TET3 TEX2 TFAP2D TG TGOLN2 THBD THBS4 TIPARP TLX2 TM4SF5 TMC8 TMED3 TMEM209 TMEM232 TMEM243 TMEM263 TMTC2 TMX1 TNFRSF10A TNFSF9 TNNI3 TOMM40L TOP1MT TRIB1 TRIM15 TRMO TRRAP TSC22D2 TSPAN1 TSPAN31 TTC24 TVP23A TXNDC11 UAP1L1 UBALD1 UBAP2 UBD UBE2R2 UBE3D UBLCP1 UBR2 UNC45A UPB1 USP29 USP35 UVSSA VAPB VGLL3 VIT VPREB1 VPS18 VPS37B VPS52 VSIG8 VSTM5 VWF WDR27 WDR48 WDR54 WDR90 WFDC2 WIF1 WNK4 WNT3 WNT9A XTBD1 XXYLT1 XYLT1 YJEFN3 YOD1 ZAR1 ZC3H12A ZC3H4 ZDBF2 ZDHHC23 ZFPM1 ZMIZ2 ZNF232 ZNF235 ZNF264 ZNF311 ZNF337 ZNF48 ZNF532 ZNF541 ZNF589 ZNF697 ZNF747 ZNF773 ZNF843 ZSCAN25 ZZEF1

Column: fnagi-13-639428.nxml--Gene
Caption: AD&aDMPs found in ERC (cg11823178, cg03169557, cg25018458, and cg22090150) were also found in TC (**Table 6**)  AD&aDMPs resulting from cross-region intersectionsANK1SPG7ABRANKFY1HOXA3PDLIM2
Genes (6): ABR ANK1 ANKFY1 HOXA3 PDLIM2 SPG7

Column: Table_6.XLSX-Temporal_AD_sign-UCSC_REFGENE_NAME
Caption: 47 in ERC, and only 1 in CRB (Figures 1I–L, Supplementary Figure 4, and **Supplementary File 6**)  Significant AD-DMPs in the four brain regions. The tables report the lists of AD-DMPs for each brain region (FC, TC, ERC, and CRB). Probes resulting from the analysis of cross-region and region-specific AD-DMPs are indicated by a cross, together with the probes that are in common with sDMPs or aDMPs found in the same region. The sheet “Sex Chromosomes” reports the significant AD-DMPs identified on sex chromosomes when analyzing males and females separately  Click here for additional data file
Genes (1492): A2M AACS ABCA1 ABCA13 ABCA3 ABCA4 ABCA8 ABCA9 ABCB9 ABCC2 ABHD14A ABHD17C ABR ACADS ACAP1 ACAP3 ACRBP ACVR1B ADAM19 ADAM21 ADAMTS10 ADAMTS19 ADAMTS9 ADAR ADARB2 ADCY1 ADCY5 ADCY7 ADGRB1 ADGRB2 ADGRD1 ADORA2A ADORA3 ADPRHL1 AGBL2 AGBL4 AGFG2 AGMAT AGO1 AGPAT4 AGRN AHCYL1 AHDC1 AHNAK2 AK1 AK3 AKAP6 ALB ALDH1L1 ALDH2 ALDOA ALX4 AMOTL2 ANGPTL6 ANK3 ANKFN1 ANKH ANKLE2 ANKRD11 ANKRD13A ANKRD23 ANKRD33B ANKRD34A ANKRD44 ANKRD52 ANKRD55 ANO1 ANO3 ANO4 ANO8 ANTXR2 AOPEP AP1S1 AP2A2 AP5Z1 APC2 APEH APOE ARFGEF1 ARHGAP10 ARHGAP21 ARHGAP22 ARHGAP23 ARHGAP31 ARHGDIB ARHGEF10 ARHGEF10L ARHGEF17 ARHGEF26 ARHGEF3 ARID3A ARID3B ARL5C ARMC2 ARSI ASAP1 ASB1 ASH1L ASIC2 ASPHD1 ASPHD2 ASPNAT ASPRV1 ASPSCR1 ATF6 ATG16L2 ATL3 ATMIN ATOH7 ATOH8 ATOSA ATP10A ATP13A4 ATP1A2 ATP9B ATPSCKMT ATXN2 AVP AVPI1 AZU1 B3GALT1 B3GALT4 B3GLCT B4GALNT3 B4GALNT4 B4GALT2 B9D1 BAIAP2L2 BASP1 BATF2 BCAT1 BCL3 BCL7C BEAN1 BGLAP BICC1 BICDL1 BLOC1S5 BMI1 BMPER BOC BRD3 BRI3BP BRSK2 BSN BTBD16 BTBD2 BTNL9 BZW1 C10orf95 C11orf87 C14orf132 C1QL3 C1QTNF2 C1orf159 C1orf216 C2CD2 C2orf80 C3AR1 CABCOCO1 CABIN1 CABLES2 CABP1 CACNA1B CACNA1E CACNA2D1 CACNB3 CACNG3 CAD CALHM1 CALM1 CAMK2N1 CAMKV CAMTA1 CAP2 CAPN12 CAPN15 CAPZB CARD8 CARMIL2 CARTPT CAVIN4 CBARP CBFA2T3 CBLN2 CBX6 CBX7 CC2D2B CCDC136 CCDC167 CCDC17 CCDC191 CCDC40 CCDC85C CCDC88C CCN1 CCNA2 CCND1 CCND2 CCNH CCR1 CD248 CD5L CD81 CDC42EP2 CDC42EP4 CDCP1 CDH11 CDH8 CDH9 CDK14 CDK19 CDK2AP1 CDX1 CELF2 CELF3 CELSR2 CENPT CEP41 CERS6 CFAP251 CFAP410 CFAP45 CFAP46 CFAP73 CFAP74 CFAP92 CHADL CHAF1B CHCHD6 CHD3 CHD5 CHD7 CHN2 CHRD CHRM1 CHRM3 CHRNA4 CHST11 CHST14 CHST15 CHST2 CHST9 CHSY1 CHSY3 CIMIP5 CIT CKB CLASP2 CLCN1 CLDN11 CLMN CLYBL CMIP CMYA5 CNNM1 CNOT8 CNTN2 CNTN4 CNTNAP1 CNTNAP5 COBL COG7 COL1A2 COL20A1 COL22A1 COL23A1 COL24A1 COL4A1 COL6A6 COL9A2 COL9A3 COLGALT2 COMMD3 COQ8A CORO6 CORO7 COTL1 COX10 CPD CPE CPEB1 CPEB4 CPLX2 CPNE2 CPNE5 CPOX CPQ CPTP CPXM2 CRACDL CRB2 CREB3L1 CREB5 CRIM1 CRIP2 CRISPLD2 CRYBB1 CRYL1 CSE1L CSF1R CSMD1 CSMD2 CSNK1G1 CSNK1G2 CTNNA1 CUBN CUEDC1 CUX2 CX3CL1 CXXC5 CYFIP1 CYRIA CYRIB CYSTM1 CYTIP DAB1 DAB2IP DAGLA DAPK1 DAPK2 DBH DBP DBX2 DCLK3 DCLRE1A DCTN2 DCUN1D5 DDN DDOST DDX51 DEFB135 DENND2A DENND3 DEPDC5 DES DGAT2 DGKA DGKI DHCR24 DHRS3 DHRS7 DIP2C DIRAS1 DIS3L2 DLEU7 DLG5 DLGAP2 DLGAP3 DLX4 DNAAF11 DNAAF5 DNAH9 DNAJB6 DNAJC5G DNALI1 DNASE1L2 DNER DNHD1 DOCK1 DOCK10 DOCK2 DOCK4 DOCK5 DOK4 DPP10 DPYS DPYSL3 DPYSL4 DPYSL5 DRC2 DRC5 DSCAM DSCAML1 DSEL DTHD1 DTX1 DTX4 DUSP26 DUSP5 DUSP7 DYNC1H1 DYNC1LI2 DYNC2I1 EBF1 EBF3 ECE1 EEF1AKMT1 EEFSEC EEIG1 EEPD1 EFCAB11 EFCAB14 EFNA2 EFNA5 EFNB2 EFNB3 EGR3 EHD3 EIF2AK4 EIF4E2 EIPR1 ELFN2 ELK3 ELL2 ELP3 EMILIN3 EML2 EML6 EMP3 ENC1 ENDOD1 ENGASE ENOX1 ENPP6 ENTREP2 EP400 EPAS1 EPHA10 EPHA2 EPHA4 EPHB1 EPHB6 EPHX4 ERC2 ERF ERGIC1 ERI3 ERICH1 ERN1 ESPNL ETS1 ETV5 ETV6 EVI5 EXD3 EXOC2 EXT1 EXTL3 EZH1 FABP7 FAH FAIM2 FAM110B FAM124A FAM163B FAM168A FAM171A1 FAM177B FAM184A FAM184B FAM20C FAM219A FAM234A FAM241B FAM50B FAM53B FAM78A FAM81A FAR2 FARP1 FARP2 FAT1 FAT3 FBLN5 FBN1 FBRSL1 FBXO10 FBXO16 FBXO17 FBXO40 FBXO6 FCRLA FCSK FEZ1 FGF19 FGR FHAD1 FHIP1A FHL2 FILIP1 FKBP4 FLI1 FLOT1 FLRT2 FMNL1 FMNL2 FMO4 FNBP1 FNDC7 FNIP2 FOSL2 FOXJ1 FOXJ2 FOXJ3 FOXK1 FOXK2 FOXP1 FRMD4A FRMD4B FRMD5 FRMD6 FRMD8 FRRS1L FSCN1 FSIP1 FSTL3 FSTL4 FZD2 GABBR2 GABRB1 GAK GAL3ST1 GALNS GALNT17 GALNT18 GALNT9 GASK1A GATAD2A GBX1 GCNT4 GDPD5 GET4 GHITM GJC2 GLS2 GLTP GNAO1 GNG2 GNG7 GNMT GNPDA1 GNPNAT1 GOLGA3 GOLIM4 GOT1 GPC1 GPC6 GPD1 GPD1L GPR176 GPR37L1 GPR61 GPR68 GPRIN1 GPT GRAMD1B GRAMD4 GRB10 GREB1 GREM2 GRID1 GRID2 GRIK4 GRIN2B GRIP1 GRIP2 GRK5 GSDMA GSG1L GSTA4 GSTO1 GTF3C1 GUCY1A2 GUCY2D GULP1 H1-0 H1-1 H2BC26 HADH HAPLN3 HAPSTR1 HBP1 HCN3 HDAC4 HECW1 HECW2 HELZ HERC2 HHIPL1 HIP1 HK2 HKDC1 HLA-DMB HLA-DPB1 HLA-E HMGXB3 HOOK1 HOXA2 HOXA3 HOXA5 HOXA6 HOXB1 HOXB6 HOXB9 HOXC12 HOXC9 HPD HRH1 HRH2 HRK HS3ST3B1 HS6ST3 HSBP1L1 HSPB3 HSPB7 HTR3B HTR5A HTRA1 HTT ICMT IFFO2 IFI35 IGF1R IGFBP1 IGSF10 IGSF21 IGSF22 IGSF8 IGSF9B IKBKB IL12A IL12RB2 IL17D IL17F IL18 INKA2 INO80 INPP5A INTS1 INTS15 IPO9 IQSEC1 IRAK2 IRS1 ISL2 ITGA5 ITGA9 ITGB5 ITPKA ITPRIP JADE2 JAG1 JAKMIP3 JAM3 JARID2 JAZF1 JCAD JPH1 JPH3 KANSL1 KAT6B KAT7 KATNBL1 KATNIP KBTBD11 KCNA3 KCNA6 KCNG1 KCNH3 KCNIP1 KCNJ5 KCNK12 KCNN2 KCNN4 KCNV1 KCTD12 KCTD19 KCTD5 KDM4B KDM6B KERA KIAA0513 KIAA1614 KIAA1671 KIF13B KIF19 KIF1A KIF21B KIF22 KIF26A KIF26B KIF3A KIF5A KLF7 KLHL21 KLHL25 KLHL26 KLHL29 KLHL31 KLHL33 KLHL35 KLHL42 KNDC1 KRCC1 KRT7 KSR1 LAG3 LAMA5 LAMB1 LAMC1 LARS2 LASP1 LBH LCN12 LDLR LDLRAD3 LDLRAP1 LEMD1 LETM1 LGALS3BP LGI3 LGR5 LGTN LHFPL2 LHFPL4 LHFPL6 LHX8 LILRA4 LIMD1 LIME1 LIMS1 LINGO1 LINGO3 LIPC LIPE LMF2 LMO4 LMTK1 LMX1B LOC728743 LONP2 LOXL2 LOXL3 LPAR2 LPCAT1 LPIN1 LRFN2 LRIG1 LRIT2 LRP11 LRP5 LRRC4B LRRC4C LRRC8B LRRFIP1 LRRN4CL LSM4 LTBP2 LTO1 LTV1 LY6G6C LYVE1 LZTS2 M1AP MACF1 MAFA MAFK MAGI2 MAL2 MAML3 MAN1A1 MAN1B1 MAN2A2 MAP1A MAP1B MAP2 MAP2K6 MAP3K20 MAP7 MAP7D1 MAPK13 MAPK8IP1 MARCKS MARF1 MARK1 MAS1L MAST1 MAST3 MB21D2 MCCD1 MCF2L MCF2L2 MCHR1 MCM9 MCTP1 MCU MCUB MEAK7 MED16 MED26 MED9 MEGF11 MEGF6 MEIS1 MEST METRNL METTL16 METTL24 MFHAS1 MFSD11 MFSD6 MGAT5 MGAT5B MGMT MICAL3 MICALL2 MICB MLIP MLLT1 MMP14 MMP17 MMP3 MOB3B MORN1 MPL MPO MPPED1 MRAP2 MRTFB MSGN1 MSRB2 MSTN MSX2 MT3 MTA1 MTA3 MTCL2 MTFMT MTMR7 MTNR1B MTSS1 MTSS2 MTURN MYADM MYBPHL MYH15 MYLK2 MYO10 MYO16 MYO1D MYO1E MYOM2 MYT1L N4BP3 NACAD NACC2 NAGPA NAIF1 NAV2 NAV3 NCAPD3 NDUFA12 NDUFS8 NEBL NECAB1 NEDD9 NEFL NEGR1 NEK10 NEURL1 NEXN NFAM1 NFE2L1 NFIX NFYB NGFR NHLH1 NHSL3 NINJ1 NINJ2 NISCH NKAIN2 NKD2 NLGN2 NLRC3 NOS1 NOTCH1 NOTCH2 NOTCH4 NPC1 NPDC1 NPHP4 NPM2 NPTX2 NPTXR NPY1R NR2E1 NR2F6 NR5A1 NRM NRXN3 NSF NSG2 NSUN6 NT5DC3 NTSR2 NUAK1 NUB1 NUDCD3 NUMBL OAF OAT OGFRL1 OLFM2 OLFML1 OPCML OPN3 OR5B21 OR6M1 OVOL2 OXNAD1 P2RX7 PACSIN1 PAFAH1B1 PALMD PANK4 PAPLN PAQR4 PAQR7 PAQR9 PARD3 PARP14 PARP6 PARVB PASK PBX1 PCARE PCDH12 PCGF3 PCGF5 PCNT PCNX2 PCSK1 PDCD1 PDCD6 PDE1B PDE1C PDE4A PDE7B PDGFB PDGFRA PDGFRB PDXK PDYN PDZRN3 PEA15 PEBP4 PER2 PER3 PEX14 PEX6 PFKFB3 PFKFB4 PFKP PGBD5 PGLS PGM3 PGS1 PHACTR1 PHACTR3 PHB1 PHF12 PHOX2A PHRF1 PIEZO1 PIK3CD PIK3R2 PIK3R5 PIP4K2A PIP5K1C PIPOX PISD PITPNA PITPNM2 PKD1L1 PKNOX2 PLA2G2C PLA2G4A PLCB2 PLCG2 PLCH2 PLD6 PLEKHA1 PLEKHA6 PLEKHH3 PLEKHM3 PLEKHS1 PLK2 PLPP7 PLPPR1 PLVAP PLXNA1 PLXND1 PMM2 PNMA8B PNOC POGLUT3 POLR1A POLR2C POLRMT PPARGC1B PPCDC PPM1H PPP1CC PPP1R10 PPP1R13B PPP1R16B PPP1R1C PPP1R2 PPP1R3C PPP2R2A PRAG1 PRCD PRDM1 PRDM11 PRDM8 PRICKLE1 PRICKLE2 PRKAG2 PRKCA PRKCE PRKCG PRMT2IP PRMT7 PROCR PRODH PROX1 PRPF19 PRR18 PRRC2A PRRT1 PRTFDC1 PSD PSMA1 PSMB10 PTDSS2 PTPRE PTPRG PWP2 PXK QTGAL QTMAN RAB11FIP4 RAB26 RAB3A RAB3GAP1 RAB40B RAB40C RAB4A RAB6B RAD18 RAD51AP2 RAD51B RADIL RAI1 RALGDS RALGPS1 RAMP1 RAPGEF5 RASA3 RASAL1 RASAL2 RASGEF1C RASSF2 RBFOX3 RBM24 RBM25 RBM33 RBPMS2 RCAN2 RCBTB2 RCOR2 REEP3 RELB REM2 RFC1 RFTN1 RGS14 RGS6 RGS7 RHBDF1 RHOF RHOU RHPN1 RIMBP2 RIMKLA RIMS3 RIMS4 RIN3 RINL RIT1 RLF RNF112 RNF141 RNF144A RNF144B RNF150 RNF175 RNF2 RNF44 RORA ROS1 RPAP1 RPH3AL RPS6KA2 RPS6KL1 RRM2 RSPH14 RSPH6A RTBDN RTN1 RTN4RL1 RTN4RL2 RTP1 RTP5 RUNX3 RXRA S100A5 S1PR4 SAC3D1 SAMD11 SAMD14 SARM1 SAYSD1 SBF1 SBF2 SBNO2 SCAMP4 SCAMP5 SCAND3 SCHIP1 SCN8A SCOC SCRT2 SDCCAG8 SDK1 SDK2 SDR16C5 SEC14L5 SEC16A SELENOI SELENOW SEMA3F SEMA4B SEMA4D SEMA4F SEMA5B SERGEF SERP2 SERPINA3 SERPINB13 SERPINB9 SERPINF1 SFMBT2 SFSWAP SFXN1 SFXN5 SGCZ SGK2 SH2B3 SH3BP4 SH3GLB2 SH3PXD2A SH3PXD2B SH3RF3 SH3TC1 SH3TC2 SHANK2 SHANK3 SHC2 SHC4 SHISA7 SHROOM3 SIDT1 SIK3 SIRAL1 SIX1 SKI SKIDA1 SLC11A1 SLC12A8 SLC15A4 SLC16A1 SLC17A7 SLC1A6 SLC22A23 SLC22A8 SLC25A18 SLC29A3 SLC2A13 SLC30A3 SLC35B4 SLC35E4 SLC36A1 SLC38A12 SLC43A2 SLC45A1 SLC45A3 SLC4A11 SLC4A7 SLC51A SLC5A5 SLC60A1 SLC67A2 SLC6A17 SLC6A7 SLC7A4 SLC7A5 SLC9A3 SLC9A5 SLC9A9 SLCO4A1 SLIT1 SLIT2 SLITRK3 SLN SMCO4 SMIM3 SMIM43 SMO SNED1 SNF8 SNX29 SNX31 SNX8 SNX9 SOBP SOCS3 SORBS2 SORCS2 SORCS3 SORL1 SORT1 SOX10 SPARC SPATA2L SPEG SPMIP3 SPNS2 SPOPL SPSB1 SPTBN2 SPTSSB SRCIN1 SSBP2 SSH2 ST18 ST6GALNAC5 ST8SIA5 STAMBPL1 STARD13 STIMATE STK11 STK24 STK32C STMN2 STMN3 STMN4 STPG4 STUM STX18 STXBP5L STXBP6 SUSD6 SVIL SYDE1 SYN3 SYNE3 SYNGAP1 SYNGR1 SYNGR3 SYNJ2 SYT17 SYT7 SYTL1 TAAR6 TACR2 TADA1 TAF10 TAF1D TAF4 TAFA1 TAL1 TAMALIN TANGO6 TAP1 TBC1D1 TBC1D10C TBC1D24 TBC1D9 TBCD TCEA2 TEAD1 TECPR2 TEKT2 TENM2 TENM4 TENT4A TEX29 TFAP2B TG TGFBR3 THAP3 THBS1 THBS3 THSD4 THY1 TIAM1 TIE1 TIMP2 TIPARP TLCD2 TLCD3B TLK1 TLN2 TLR5 TM4SF4 TMC1 TMC8 TMCC3 TMEFF2 TMEM102 TMEM115 TMEM119 TMEM132D TMEM132E TMEM144 TMEM150C TMEM151B TMEM181 TMEM201 TMEM220 TMEM233 TMEM243 TMEM244 TMEM40 TMEM45A TMEM45B TMEM52B TMEM63A TMEM94 TMEM97 TMTC1 TNFAIP2 TNFAIP3 TNFRSF1B TNFRSF8 TNIP1 TNRC18 TNRC6A TNS1 TNS3 TOB2 TOLLIP TOM1L1 TOR3A TOX TP53AIP1 TP53I13 TPM4 TRAF7 TRAK1 TRAM2 TRAPPC12 TREM2 TRERF1 TRIM2 TRIM27 TRIM46 TRIM66 TRIO TRIP6 TRMT44 TRMU TRPM5 TRPV6 TSBP1 TSNARE1 TSPAN1 TSPAN32 TSPAN8 TTC22 TTC7A TTC7B TTC9B TTF2 TTLL6 TTLL7 TTYH3 TUBB TUBGCP6 UBE2B UBE2E2 UBE2G1 UBE2QL1 UBE3C UBR4 UBTD1 UBXN10 UCHL1 UGT8 UNC119B UNC13A UNC13D UNC5A UNC5B UNC5C UNC79 UNK UPF1 USB1 USP2 USP22 USP3 USP43 USP6NL USP7 UTP4 UTRN UVRAG UXS1 VAX1 VENTX VGLL4 VILL VIPR1 VOPP1 VPS33A VPS37B VPS52 VPS53 VSIG2 VSTM2L VTI1A VWA7 VWC2L VXN WDFY1 WDFY2 WDFY4 WDR18 WDR27 WDR37 WFIKKN2 WNK2 WNT3 WNT4 WNT5A WNT5B WSCD2 WWOX WWP2 XKR6 XPO6 XXYLT1 YJEFN3 YPEL1 YPEL2 YWHAG YY1 ZBTB17 ZBTB18 ZBTB47 ZBTB49 ZBTB7A ZBTB8A ZC3H3 ZC3H7A ZCCHC14 ZDHHC1 ZDHHC12 ZDHHC18 ZDHHC22 ZFAND3 ZFP36 ZFP69B ZFPM2 ZNF215 ZNF423 ZNF469 ZNF518B ZNF532 ZNF536 ZNF575 ZNF589 ZNF598 ZNF608 ZNF697 ZNF710 ZNF827 ZZEF1
